Paper: PMC8458098
Source: Rummagene, which extracts columns of genes from supplementary tables. Genes are given as human symbols even where the study used another organism, and not in the table's order.

Column: 41586_2021_3855_MOESM1_ESM.docx-0-Gene
Caption: variant-level exome-wide association study (ExWAS) to test for associations between all 18,780 phenotypes and 2,108,98**3**  This file contains Supplementary Methods, Supplementary Figures 1-4, Supplementary Tables 3, 6, 9, 11, 13, 18, 21, 23, 25, and 27, detailed descriptions of Supplementary Datasets, and Supplementary References
Genes (29): BRCA1, ATXN2L, FLG, ACSM1, PSG4, MYOC, FES, IFT140, BRCA2, LPL, RP1, COL4A4, IL33, CHEK2, NACA2, NEK9, OR4X2, HBB, MROH2A, ARMS2, AIFM1, TG, RAD51B, PALB2, ABO, GCSAML, NOD2, MUC1, TSHR

Column: 41586_2021_3855_MOESM1_ESM.docx-2-Gene
Genes (6): IL33, SLC22A12, APOB, PCSK9, ABCG5, FLG

Column: 41586_2021_3855_MOESM1_ESM.docx-3-Gene
Genes (23): DDX41, ASXL1, CDKN2A, MSH6, MLH1, BRCA1, PTPN14, ATM, IGLL5, MSH2, EZH2, PALB2, CHEK2, TET2, SRSF2, RB1, MEN1, MUTYH, APC, BRCA2, NF1, SF3B1, FLG

Column: 41586_2021_3855_MOESM1_ESM.docx-9-Gene
Genes (46): MAPKAPK2, ATXN3, XPC, OMA1, CXCL11, FASTKD1, GAGE10, RECQL5, AHCTF1, HIGD1B, MTMR2, PRMT8, WIPF3, SREBF1, ZNF880, HRCT1, ADAM2, ROR1, SRC, RBM44, ZC3H8, DAZAP1, FBRS, PRB4, CIC, LPAR2, CHIT1, MUC5AC, FEM1B, TPTE2, RNF44, OR6F1, NOSTRIN, ADAM29, CCDC34, NXNL1, SCAF1, CHAC2, METTL22, C1orf185, C2orf76, GOLGA6L2, EP400, MUC6, SKA3, CADPS

Column: 41586_2021_3855_MOESM1_ESM.docx-10-Gene
Genes (12): ZGRF1, SERPINA7, SPTA1, ABCB1, GNPAT, PNPLA3, CLEC7A, AMPD1, ABCC6, SLCO1B1, WNT10A, DNAH5
